Paper: PMC12204229
Source: Rummagene, which extracts columns of genes from supplementary tables. Genes are given as human symbols even where the study used another organism, and not in the table's order.

Column: yjbm_98_2_89_s02.xlsx-Sheet1-ST1_Significant_DEG_in_the_PFC
Genes (67): L1CAM, ST6GALNAC5, LLPH, MAP4K3, PAQR6, MBD1, KBTBD2, HEYL, PDPK1, SPTB, AFDN, ANAPC11, ZNF621, FLCN, ATG9A, FLYWCH1, PEX10, PLEKHG5, AMDHD2, RIN1, SEMA4F, SRSF2, UEVLD, EXOSC7, PATL1, EMID1, PPP1R2, GSTM3, PLPP5, SEPTIN7, RPL31, NCDN, NIPSNAP2, RFLNA, CCNK, CHPF2, CNNM2, SLC75A1, NPIPA3, OLIG1, EIF5B, SURF1, HPCAL1, LGI3, TXNDC12, MMP16, S100B, CWC22, BCAR1, ICAM5, RPS13, RPL23A, SOX7, NHSL2, ZCRB1, GOLIM4, LRATD1, TVP23B, RPS27A, ISLR2, TMEM161A, CRB2, PTK2B, ESF1, TDRD3, RNF123, SAP30

Column: yjbm_98_2_89_s07.xlsx-Sheet1-ST6_PSI_values_of_genes_exhibitng_isoform_switching_-_quantified_via_rMATS
Genes (42): ISLR2, SLC35B2, RNF14, R3HCC1L, PFKFB3, AASDH, YME1L1, SPON2, MRS2, GBA1, DAAM2, GBA2, PER3, UBAP2L, PUF60, PAQR6, TCF3, CABIN1, GAPVD1, SNX16, PXK, UBE2E2, TRO, PPIP5K2, LEPROTL1, EIF2B4, GRIA4, BLOC1S2, ZMYND11, NCOR2, MAP4K4, NCEH1, SRP54, TRAPPC3, PLXNB2, EWSR1, ASXL1, CECR2, SMAP2, PTGR1, SGMS1, NTRK2
